Paper: PMC9915613
Gene lists read by software from the paper's tables and supplementary files (Rummagene). Names were converted to human gene symbols, whatever the organism studied; row order is not kept.

Column: media-2.xlsx-GRO-seq-Data_Set_ID; media-2.xlsx-GRO-seq-Experiment_ID
Caption: further crowdsourcing datasets via social media and a google form (https://docs.google.com/spreadsheets/d/1PFMGB_-COSrUujMKl_M-Ogkmq4cAyuIEgoLwSLFuYTs/edit#gid=0) (Fig. 1A and **Supplementary Table S1**)
Genes (6): PRB3, BAG6, MSH5, C6orf47, GPANK1, CLIC1

Column: media-3.xlsx-Table_S6-EstroGene_Early
Caption: some minor technical variations in cell culture, hormone deprivation and sequencing platform were noted (**Supplementary Table S2**)
Genes (165): EEIG1, MICB, FAM107B, C1orf226, SMAD6, DDX10, TUFT1, SP6, GRAMD2B, SH3BP4, LIPH, TPD52L1, STON1, REL, NKAIN1, NPY1R, IGFBP4, SYBU, SIAH2, HCAR1, CXCL12, TENT5B, RNF43, ST8SIA4, ADRB1, USP31, RASGRP1, DEPTOR, RNF144B, NEIL2, HCAR2, RAB27B, FHL2, TGFB3, PPFIBP2, CFAP206, ID2, S1PR3, AMZ1, HSPB8, ID1, SLITRK4, TIPARP, RPRM, BLNK, IL1R1, DRAM1, GREB1, TM4SF1, PDP1, ENC1, ZNF703, RUNDC3B, SEC14L2, MBOAT1, CCDC88C, FAM110C, SFXN2, MYB, LIMA1, PKIB, MYBL1, PLEKHF2, SGCG, PGR, KCNJ8, NHERF1, RGS2, SOX2, SLC47A1, TGFB2, MYC, TMPRSS3, HEY2, THBS1, FMN1, PDZK1, MREG, KCNK5, IL17RB, ASB13, FCMR, SPRY1, STC2, CCND1, PFKFB3, MANEAL, JAK2, CMYA5, VEGFC, HILPDA, DDIT4, RAB31, CELSR2, FOS, NRIP1, LNX1, RET, WWC1, SLC22A5, LYPD3, GRHL3, BTG2, AMIGO2, FAM171B, SGK3, ARHGEF37, RAPGEFL1, CDYL2, ADORA1, PLK2, TNFRSF11B, KCNK6, ARL4D, C9orf152, NR5A2, KRT13, SOCS2, CXXC5, NOP16, SEMA3G, RARA, ADCY9, ID3, PTGER4, CREBRF, EGLN3, CASTOR1, PIK3R3, ARID5B, EGR3, BMF, SLC7A5, RND3, PMAIP1, SGK1, RBM24, BAMBI, BIK, FKBP4, TP53INP1, PLIN5, CA12, ZNF467, DRD1, EDN2, PPIF, LONRF2, ELOVL2, CCN2, GRB7, CISH, ELF5, RBP7, HCK, DOK7, PRAG1, FOXC1, CCNG2, EFNA1, PTGES, OSGIN1, PXK, RIN2, NUAK1

Column: media-3.xlsx-Table_S6-EstroGene_Mid
Caption: some minor technical variations in cell culture, hormone deprivation and sequencing platform were noted (**Supplementary Table S2**)
Genes (59): SELENBP1, TMEM45B, SOX9, C6orf141, NDRG1, CDC6, RAB26, RAP1GAP, NELL2, MTHFD1L, EFEMP1, ABCG1, DDIAS, CLEC3A, IQGAP2, ZNF704, SMIM5, ORC1, ATP8A1, TSC22D3, ELF3, RERG, TNS3, TPBG, CD24, ATP2C2, MB, NPNT, ATP6V0A4, TFF1, VTCN1, OLFM1, AREG, ERBB2, SLC12A2, NOS1AP, CEACAM6, BEX4, KCNJ13, PRSS8, CYFIP2, TMTC2, KRT86, KMO, H2BC4, RBBP8, ANXA3, ZNF750, BCAS1, CDC45, CDKN2B, TP53INP2, DTL, ARL15, MME, CORO2A, CYP1A1, NECTIN4, NANOS1

Column: media-3.xlsx-Table_S6-EstroGene_Late
Caption: some minor technical variations in cell culture, hormone deprivation and sequencing platform were noted (**Supplementary Table S2**)
Genes (134): FPR3, CAMK2N1, CLIP4, GABBR2, PLAT, SACK1A, SOX3, CTSD, THSD4, SPINK4, PRSS23, PPM1K, PLCL1, LXN, FBXO32, RFTN1, CCN5, RTL5, PHEX, KRT4, C1orf115, CRYM, CTNND2, CXCR4, ACOX2, HDAC9, ARTN, KRT81, ADRA2A, EFNB2, AQP3, TRPC6, CYP4B1, HPX, TFCP2L1, MAT1A, COL28A1, NXPH3, MAB21L4, IGDCC3, NBEA, MCM10, TMEM86A, SEMA6D, SLIT2, CA5B, PALMD, PLEKHF1, RRM2, BFSP2, MMP16, LDLRAD4, MGP, ACHE, PMP22, ATRNL1, NOD2, A4GALT, CHST8, PRKG1, DLX2, EPAS1, H4C8, FHL1, NEIL3, IGFBP3, MPPED2, UPK1A, GPR68, DAB2, RND1, ST6GAL1, SERHL2, TH, GRM4, KLK11, C1QTNF6, NAV2, CTPS1, H2AC6, UNC5C, KCNH1, ANTXR2, ST3GAL1, PIK3IP1, NCAPG, CLMN, EXO1, TCP11L2, EMP1, ABCC5, TMEM229B, H2BC8, GRB14, GRIK3, PCDH7, C5AR2, KLHDC7A, PGM5, GAL, TSPAN1, CHAC1, CA8, VGLL1, WNT11, NPY5R, ENTPD3, CD44, PDLIM3, LRP8, UPK2, P2RX2, FAM110B, DKK1, ACKR3, GJB3, PVALB, ITGB6, SERPINA1, CSTA, CYP26B1, HOPX, MGAT3, FBN2, CEMIP, UGT2B15, ABCA1, GATA4, MCM7, DSCC1, MYO1B, KRT24, NTN4, SERPINA5

Column: media-3.xlsx-Table_S6-MCF7_unique_response_genes
Caption: some minor technical variations in cell culture, hormone deprivation and sequencing platform were noted (**Supplementary Table S2**)
Genes (88): DDX10, PMP22, TUFT1, SEMA3B, RAB31, JAK2, PIM1, FAM110C, NPY5R, CYP1A1, ELF5, SERPINA5, TIPARP, COL21A1, KCNK6, SYBU, ADRB1, PADI3, MAT1A, RNF144B, ATP6V0A4, RPRM, GRHL3, SLIT2, FOS, NXNL2, SOX3, UGT2B15, CLIP4, ID1, KCNJ8, DAB2, SLITRK4, SLC22A5, HCAR2, CDKN2B, SDK2, TIAM1, IGDCC3, NAV2, RBP7, CFAP206, FCMR, PLIN5, RHOBTB1, SGCG, LRIG1, SYTL4, MSMB, ITGB6, BMF, CDK6, CHST8, CYP26B1, DRAM1, CXXC5, CCN2, CALCR, MGP, PLAT, FRK, PLAC1, SGK1, ST8SIA4, TNFRSF11B, DRD1, ID3, PLK2, TGFB3, ANKRD2, RND3, TGFB2, COL12A1, RNF43, TMEM164, S1PR3, SERPINA1, TIFA, GRAMD2B, SCNN1B, LONRF2, HCK, ABCC5, CELSR2, NR5A2, NUAK1, C1QTNF6, SOX2

Column: media-3.xlsx-Table_S6-T47D_unique_response_genes
Caption: some minor technical variations in cell culture, hormone deprivation and sequencing platform were noted (**Supplementary Table S2**)
Genes (94): PUS7, CAMK2N1, PDCD2L, GAS6, ARHGAP15, ACKR3, WNT11, HDAC9, EGLN3, PLCL1, HILPDA, RUNX1, NCR3LG1, CDT1, PSG9, NCF2, CACNA1H, IRS1, GRIK4, MBOAT1, FOXF1, SPOCD1, CARD19, DLG2, AMD1, CITED1, CADM1, DIRAS1, ACOX2, KCNC1, SPINK4, NBL1, CTPS1, CRYM, UGCG, RIPOR3, HPX, COL27A1, CD24, NECAB2, AMIGO2, C2orf72, CCDC85B, PXK, SACK1A, SULF1, PLEKHG5, FREM2, DLX1, SOX13, NOD2, ARL4D, LY6E, FLRT3, FLT4, PPP4R4, BTG1, PCDH7, SULF2, TMEM229B, NEIL2, TRIL, LHX4, KCNH1, ARID5B, THBS1, NANOS1, FBXO32, SEMA6A, CERS1, KCNF1, TUBB2B, STC1, MKNK2, CRACD, A4GALT, LYAR, PLEKHF2, EFNB2, BFSP2, ADAMTSL5, MAPT, TRPM8, NR2F1, HEXIM1, KCTD6, RBBP8, IL6ST, ARTN, CD44, FZD4, CHST1, ZFPM2, PCED1B

Column: media-3.xlsx-Table_S6-non-MCF7_T47D_response_genes
Caption: some minor technical variations in cell culture, hormone deprivation and sequencing platform were noted (**Supplementary Table S2**)
Genes (25): MOCOS, KLF10, BRIP1, CAP2, TRIB2, HASPIN, H2BC4, NOLC1, ORC1, TNFSF10, AMFR, IQGAP2, CITED2, MCM2, TMA16, PRSS8, HSPD1, NECTIN4, DSCC1, CORO2A, CYP2B6, UBE2T, CDC45, BLM, FAM216A

Column: media-3.xlsx-Table_S6-Monodirectional_response_genes
Caption: some minor technical variations in cell culture, hormone deprivation and sequencing platform were noted (**Supplementary Table S2**)
Genes (86): NPY1R, OLFM1, NOS1AP, PDZK1, FKBP4, HSPB8, KCNK5, SLC7A5, PPIF, MICB, PMAIP1, NHERF1, VTCN1, FOS, DOK7, TFF1, BMF, LIPH, FHL2, FOXC1, ENC1, SGK1, RBM24, DDIT4, MYBL1, SEC14L2, AREG, NEIL2, CISH, FAM171B, NRIP1, C6orf141, C1orf226, SPRY1, SFXN2, SLC47A1, STON1, KRT13, RASGRP1, CCN5, RBP7, SIAH2, SLC22A5, HEY2, FMN1, CXCL12, EGR3, ADORA1, RAPGEFL1, GRHL3, PKIB, RAB27B, TP53INP1, CELSR2, MYB, PTGES, AMZ1, ZNF703, HCAR1, MYC, CA12, SGK3, TMPRSS3, ADRA2A, IL17RB, BTG2, CCNG2, BCAS1, STC2, RERG, ELOVL2, LIMA1, TPD52L1, C5AR2, PGR, BAMBI, RAB31, RET, IGFBP4, BIK, GREB1, IL1R1, PPFIBP2, TPBG, BLNK, EFNA1

Column: media-3.xlsx-Table_S6-Bidirectional_response_genes
Caption: some minor technical variations in cell culture, hormone deprivation and sequencing platform were noted (**Supplementary Table S2**)
Genes (97): RIPOR3, DUSP4, KRT23, PCP4, ENTREP1, ABCC2, PROS1, STARD4, PPP1R3C, GPER1, DHRS3, SERPINI1, LIF, BRINP2, NPIPB6, GPAT3, RGCC, HK2, GRB14, PDK4, RPGR, CEMIP, BHLHE40, SPRY4, NPR3, EHF, STX11, FZD7, IFIT2, ETS2, ADM, UNC5A, OAS1, TRANK1, COQ2, DUSP5, DLL1, BDKRB2, MAOA, PRKCD, RASSF2, PALM2AKAP2, RAI2, MSX1, RHOBTB1, AGR2, PHGDH, ISG15, ABCA12, UBL3, DCPH1, TMEM158, FUT1, SYNGR3, MAFB, SLC6A14, ADGRV1, ABCG2, FAT4, GDF15, FOSL1, IGFBP5, MSX2, MUC1, MAP3K14, EIF3CL, CLCA2, ZC3H12C, SLC14A1, CYP1A1, SECTM1, MFSD2A, CLSTN2, ENOX1, IER3, PTGER2, GPRC5A, KCNC1, CXCL14, SRPX, LMNB1, DYNC2H1, GDF1, DUSP6, EPHA2, NFAT5, RMND1, DUSP2, ALDH1A3, VASN, SLC29A3, CDC42EP1, SEMA3E, EGR1, ASPM, IFIT1, NCR3LG1

Column: media-3.xlsx-Table_S7-Unnamed_1
Caption: some minor technical variations in cell culture, hormone deprivation and sequencing platform were noted (**Supplementary Table S2**)
Genes (37): TFAP2C, TLE3, FOXA1, H2AX, OLFM2, CARM1, NR3C1, MBD2, RELA, NCAPG, E2F1, TFAP2A, GATA3, FOXM1, TBXT, ESR1, GREB1, SIN3A, CREB1, ZNF217, TCF12, STAG1, NR2F2, NCAPG2, APOBEC3B, MED1, MYC, MED12, ZSCAN2, RAC3, NIPBL, ZXDC, RARA, HECTD1, RARG, AGO1, IL1B

Column: media-3.xlsx-Table_S7-Unnamed_5
Caption: some minor technical variations in cell culture, hormone deprivation and sequencing platform were noted (**Supplementary Table S2**)
Genes (18): MLLT3, MAFG, GATA2, TCF4, HOXB13, GRHL2, SALL4, AR, GATA1, ESR1, HES2, NR3C1, GATA3, JUND, RAG1, IGF1R, EP400, FOXA1

Column: media-3.xlsx-Table_S7-Unnamed_9
Caption: some minor technical variations in cell culture, hormone deprivation and sequencing platform were noted (**Supplementary Table S2**)
Genes (79): HAP1, TCF12, SMC3, RARG, NCAPG2, HOXB13, MAX, FOXA1, ZNF701, E2F1, RUNX2, ZXDC, RAC3, NR2F2, DLX2, SMAD3, CEBPB, JARID2, ZNF143, ZKSCAN1, FOSL2, JUND, HECTD1, CHD8, STAG1, SRC, ZNF217, CTBP1, MYC, AHR, NR5A2, AGO1, ZSCAN2, OLFM2, ESR1, GRHL3, H2AX, RELA, TLE3, RAD21, MBD2, SIN3A, KDM5B, DPF2, WDHD1, NCAPG, NIPBL, MED1, FOXM1, NR3C1, AR, ESRRA, SUZ12, CTCF, CREB1, TEAD4, JUN, MED12, HDAC2, SMC1A, APOBEC3B, RXRA, FOS, TCF7L2, SRF, HIF1A, IL1B, ZMYM3, TFAP2C, CARM1, TFAP2A, GREB1, HOXB7, KLF4, GRHL2, TBXT, CHRM2, GATA3, RARA

Column: media-3.xlsx-Table_S7-Unnamed_13
Caption: some minor technical variations in cell culture, hormone deprivation and sequencing platform were noted (**Supplementary Table S2**)
Genes (35): AHR, TFAP2A, HNF1B, RARG, GATA3, MEF2C, GREB1, FOXA1, NR5A2, HOXB13, AR, TCF7L2, NR2F2, CALU, ESR1, NIPBL, CTBP1, DPF2, SMARCC1, IL1B, ZNF217, GRHL2, TCF12, GATA6, FOSL2, FOXP1, RARA, NR3C1, NR1H3, FOXM1, NR1H2, TLE3, TCF4, TFAP2C, JUND

Column: media-3.xlsx-Table_S7-Unnamed_17
Caption: some minor technical variations in cell culture, hormone deprivation and sequencing platform were noted (**Supplementary Table S2**)
Genes (23): TBXT, GRHL2, NIPBL, NR3C1, ESR1, NR2F2, HES2, RARA, GREB1, FOXA1, H2AX, ESRRA, OLFM2, APOBEC3B, ZNF217, FOSL2, RELA, TFAP2C, EZH2, MED1, JARID2, GATA3, AR

Column: media-3.xlsx-Table_S7-Unnamed_21
Caption: some minor technical variations in cell culture, hormone deprivation and sequencing platform were noted (**Supplementary Table S2**)
Genes (45): TBXT, RAD21, AHR, GATA3, PAX3, OLFM2, H2AX, MYC, AR, NR2F2, RELA, ZNF217, TEAD1, GRHL2, E2F1, ESR1, RARG, IL1B, NIPBL, MED1, ZXDC, KDM5B, NR3C1, FOSL2, SIN3A, NCAPG2, FOXA1, TCF12, APOBEC3B, TFAP2C, RARA, RAC3, TEAD4, CARM1, GREB1, TLE3, FOS, AGO1, ZSCAN2, SMC1A, NCAPG, DPF2, TFAP2A, ZNF143, FOXM1

Column: media-3.xlsx-Table_S7-Unnamed_25
Caption: some minor technical variations in cell culture, hormone deprivation and sequencing platform were noted (**Supplementary Table S2**)
Genes (32): FOXA1, HIF1A, AR, GATA6, CTCF, MED1, NCAPG, STAG1, MED12, CHD8, ZBTB14, RARG, SMC3, NR3C1, RAD21, TCF7L1, TBXT, KDM2B, GATA3, SMC1A, KDM5B, RELA, H2AX, GREB1, APOBEC3B, NIPBL, TLE3, ESR1, NCAPG2, MYC, PAX2, OLFM2

Column: media-3.xlsx-Table_S7-Unnamed_29
Caption: some minor technical variations in cell culture, hormone deprivation and sequencing platform were noted (**Supplementary Table S2**)
Genes (16): RNF2, ESR1, CREB1, E2F4, MYBL1, NCAPG2, NR3C1, RELA, RARA, E2F7, E2F1, HSF1, SCML2, E2F2, H2AX, HSF2

Column: media-3.xlsx-Table_S7-Unnamed_33
Caption: some minor technical variations in cell culture, hormone deprivation and sequencing platform were noted (**Supplementary Table S2**)
Genes (71): TFAP2A, HDAC2, NIPBL, NR3C1, ESRRA, APOBEC3B, E2F1, JUND, SIN3A, MED1, CREB1, ZXDC, SMAD3, FOS, CTBP1, FOXO3, CARM1, NCAPG2, RUNX1, ZNF217, HIF1A, RXRA, GATA2, TLE3, FOSL2, HECTD1, ARNT, CHRM2, MED12, TEAD4, FOXA1, TRIM28, GRHL2, CBX8, GREB1, AGO1, NR5A2, ZNF701, GATA3, NCAPG, TCF7L2, IL1B, HOXB13, OLFM2, RAC3, MAX, AHR, FOXM1, RARG, H2AX, MBD2, NR2F2, STAG1, ESR1, GRHL3, RARA, TBXT, ZNF143, CEBPB, TCF12, RAD21, ZSCAN2, DPF2, RELA, KDM5B, RUNX2, TFAP2C, AR, MYC, IGF1R, SMC1A

Column: media-3.xlsx-Table_S7-Unnamed_37
Caption: some minor technical variations in cell culture, hormone deprivation and sequencing platform were noted (**Supplementary Table S2**)
Genes (22): TFAP2A, CEBPB, APOBEC3B, IRX5, TFAP2C, FOXA1, FOSL2, ESR1, DPF2, GATA3, TBXT, HIF1A, RELA, IL1B, TLE3, NR3C1, TCF21, PPARG, H2AX, SMARCA4, MAML3, AR
